Paper: PMC6916199
Source: Rummagene, which extracts columns of genes from supplementary tables. Genes are given as human symbols even where the study used another organism, and not in the table's order.

Column: AJH-95-E26-s001.docx-0-Gene
Caption: with flow cytometry and whole‐exome sequencing (WES) with a selected 76 gene panel (Table **S1**)  Supplementary Table 1 Genes included in the WES gene panel for molecular screening of primary hemostatic disorders  Click here for additional data file
Genes (40): FERMT3 ADRA2B FGB ABCG8 GBA1 F2R FLI1 ACVRL1 GP1BB GFI1B FLNA HPS1 PLA2G4A MPL COL1A1 ADRA2A GP6 COL3A1 ABCG5 HPS6 ANKRD26 BLOC1S6 FGA ETV6 GNE AP3B1 DTNBP1 ACTN1 HPS4 PTGS1 HPS3 HPS5 RASGRP2 CDC42 CD36 ANO6 GATA1 BLOC1S3 CYCS GP1BA

Column: AJH-95-E26-s001.docx-0-Gene_1
Genes (34): RUNX1 COL5A1 P2RY12 NBEAL2 HOXA11 ITGA2 ENG MYH9 ITGB3 STIM1 TBXA2R COL5A2 RAB27A RGS2 TBXAS1 SLFN14 LYST ITGB1 MECOM PRKACG MASTL GP9 VPS33B FGG PLAU VWF THPO MYO5A TUBB1 FYB1 MLPH WAS RBM8A ITGA2B
